Paper: PMC9846578
Source: Rummagene, which extracts columns of genes from supplementary tables. Genes are given as human symbols even where the study used another organism, and not in the table's order.

Column: v1.xml-Table_2-Kinase_genes_with_fusion
Genes (5): BRAF, MET, NTRK1, NTRK3, RET

Column: v1.xml-Table_2-Fusion_partners
Genes (7): ETV6, KIAA1549, KIF5B, LMNA, RBPMS, TPM3, TPR
